Gene lists read by software from the paper's tables and supplementary files (Rummagene). Names were converted to human gene symbols, whatever the organism studied; row order is not kept.

Genes (5): CPNE7 HSF4 OLFM4 PGGHG SLC26A3
Column: Table_2.xlsx-Sheet1-Unnamed_0
Caption: Click here for additional data file

Genes (30): BCHE CHDH CHKB DGKA DGKE DGKH DGKZ ENPP6 GPCPD1 JUN KRAS LYPLA1 MAPK3 MTHFD1 MTR PDGFB PEMT PIK3R3 PLA2G4F PLCG1 PLD1 PLPP1 PLPP2 PLPP3 PRKCB PRKCG SLC22A3 SLC22A4 SLC22A5 SLC44A4
Column: DataSheet_7.csv--geneID; DataSheet_3.csv--Tag
Caption: Click here for additional data file

Genes (76): ALDH7A1 BCHE BHMT CHDH CHKA CHKB CHPT1 DGKA DGKB DGKD DGKE DGKG DGKH DGKI DGKQ DGKZ DMGDH EGF ENPP6 FOS GPCPD1 HIF1A HRAS JUN KRAS LYPLA1 MAPK1 MAPK10 MAPK3 MAPK8 MAPK9 MTHFD1 MTHFR MTR MTRR NRAS PCYT1A PDGFA PDGFB PEMT PIK3CA PIK3CB PIK3CD PIK3R1 PIK3R2 PIK3R3 PLA2G4A PLA2G4B PLA2G4C PLA2G4D PLA2G4E PLA2G4F PLCG1 PLD1 PLD2 PLPP1 PLPP2 PLPP3 PRKCA PRKCB PRKCG RAF1 RALGDS SARDH SLC22A1 SLC22A2 SLC22A3 SLC22A4 SLC22A5 SLC44A1 SLC44A2 SLC44A3 SLC44A4 SLC44A5 SLC5A7 SP1
Column: DataSheet_2.csv--SYMBOL
Caption: Click here for additional data file

Genes (155): ACE2 ADCK5 AGER AKR1B10 AMN ANO7 ANO9 ANTKMT APBB3 ASPN ATG16L2 BICDL2 BRICD5 CALD1 CAPS CCDC78 CCNL2 CD24 CDK10 CDK5RAP3 CEACAM5 CEACAM6 CEACAM7 CENPT CFTR CHKB CHTF18 CIMAP1B COL10A1 CPA3 CPNE7 CRACR2B CSAD CSAG1 CYP2D7 D2HGDH DDX39B DES DPP7 DRD4 ENO3 EREG EXOC3L4 FABP1 FAM193B FBXL8 GIGYF1 GLI4 GOLGA8A GPS2 H1-3 H4C3 HAGHL HDAC10 HES4 HES6 HMGCS2 HSF4 IDUA IL33 ISYNA1 KIF12 KIFC2 KLHL17 KMT5C KRT20 KRTAP5-1 LCAT LCN12 LENG8 LIME1 LMNTD2 LRRC19 LRRC26 LRRC75B LTB4R LUM MACROD1 MAGEA12 MAGEA3 MAMDC4 MAN2C1 MAPK15 MAPK8IP3 MATCAP1 MDK METRN MIB2 MICALL2 MLXIPL MMP1 MMP3 MMP7 MPZL2 MSLN MUC5B MYH11 MYLK MZF1 NECTIN3 NEIL1 NEURL1 NICOL1 NOTUM NOXA1 NPDC1 NPIPB15 NPW NQO1 OLFM4 PABPC1L PCED1A PCSK4 PEMT PGGHG PIDD1 PILRB PLN POSTN RAB26 RASD1 REC8 RECQL4 RETNLB RHBDL1 RHOT2 RHPN1 SCT SCX SGSM2 SH3GLB2 SIGIRR SLC17A9 SLC25A29 SLC26A3 SLC6A7 SPACA4 SPPL2B SULF1 SULT1B1 SYCE1L SYTL1 TCEAL9 TCIRG1 TMEM238 TNFRSF25 TRABD TUBGCP6 UBXN11 VIP WDR90 YBX2 YJEFN3 YPEL3 ZNF692
Column: DataSheet_5.csv--SYMBOL
Caption: Click here for additional data file

Paper: PMC9701742
